Gene lists read by software from the paper's tables and supplementary files (Rummagene). Names were converted to human gene symbols, whatever the organism studied; row order is not kept.

Genes (6): MME, TTF1, GATA3, SOX17, PAX8, PAX2
Column: pgp-45-57.nxml-TABLE_2-IHC_stain

Paper: PMC12704686
